Paper: PMC13619530
Source: Rummagene, which extracts columns of genes from supplementary tables. Genes are given as human symbols even where the study used another organism, and not in the table's order.

Column: DataSheet1.csv--Unnamed_1
Genes (1380): LBR, SLC16A1, CYP2C19, SUMO1, HVCN1, NEDD4L, MAPK3, ATOX1, POLI, SLC39A8, ATP8A1, SDHD, PDHA1, NUDT17, COMP, SLC30A10, RPS19, RGS3, CYP20A1, ORAI1, CA2, IGF2R, OAS2, CYP2D6, APLP1, MAPK12, GMPPB, CDH1, MAP1B, TFAP2A, GPR4, ALPL, KEAP1, SBSN, HAO1, CYBA, BDKRB2, SNAI1, GUCA2A, CALCA, CDK2, POMGNT2, PPP2CA, HCAR3, ALG2, ABCC4, EPHX1, COX5A, CD28, SULT2A1, VASP, ADAMTSL1, FN1, DPM1, TLK2, ANTXR2, FAM20C, BAIAP2L1, CHSY3, GALNT17, TIMM8A, CYP17A1, ARG2, GUCY2C, ATP2A3, SCD, OXT, SCARB1, BMPR2, UCP2, APEX2, PRKACA, ITGA5, FOS, EGF, AR, GRID2, GALNT14, IGFBP1, XRCC1, GALNT4, AKT1, EDN2, ISG20, CASP8, MYC, GALNTL6, APOB, MCU, ELAC2, POLB, TREH, ZAP70, CREB1, LYN, XPNPEP2, PTPA, CYP2D7, CREBBP, ATF4, CD40LG, PTGS2, CHRM5, KLK14, IDH3B, OXA1L, GALNT9, RPA1, TOP2A, PRDX5, PKM, COL1A2, VWF, EIF2AK2, DNTT, HSPA4, GPD2, FHIT, AMY2B, HSPA5, TACR3, MMP1, TRPM7, DPYS, CALB2, CHSY1, BCO2, SGCB, CNNM4, B3GAT2, ABL1, FERMT3, SLC30A5, PRKAB1, TRPM2, FDFT1, SULT1A3, RAP1B, PCK2, TLR4, PTHLH, HSPB8, MPG, ATP7B, TTR, CDK4, CDK1, ACP3, IFNG, CLU, CRYAB, CTSD, BAX, CYB5A, MAG, POLA1, MANBA, HSPB2, TPST1, ITGB3, GSN, AHSP, GRM5, STK25, FGA, RPS6KA5, HSP90AA1, PURA, ME1, SELPLG, GALNT10, AMHR2, PPM1D, FOXP2, HTR2C, NBN, GALNT16, THBS1, RUNX2, XXYLT1, IVL, METAP1, FOXO4, LCMT1, SLC2A4, HMGCR, POLR2L, F5, VTN, ATXN3, MAP2K2, XPNPEP1, CXCR3, AMBP, ATP2A2, ME3, POLM, RYR1, CNDP2, PLCB4, SERPINA7, CSN1S1, FPR1, P2RY6, SLC22A6, SLC35C1, CMKLR1, BMP2, EDN1, PEBP1, MME, TREX1, CHPT1, KCNJ2, BAG3, CXADR, GAPDH, OPCML, RANBP2, AGO2, CSK, NFKBIA, F9, CALR, THG1L, ADCY9, NID1, LRRK2, SELENOP, SDHA, HBG2, INTS3, GYG1, S100G, POLK, BACE2, IRS1, ADORA3, NDUFS4, MAP4K1, EIF4G1, MAOB, CYCS, TRA, JUP, GLO1, ABCA1, DCD, TGFA, ACVR1, B4GALT5, TNFAIP3, DNAH8, LACTB, NEK9, MMUT, SLC22A5, D2HGDH, ACO2, G6PC1, FUT7, GPX4, AGTR1, ITGB2, SCAF11, GOT1, PIK3CG, IL3, ASS1, MTTP, PPP2R1A, CCNA2, INS, IGF2, MSMB, TESK1, NAT2, MGAT1, NAPRT, CHAD, LRRK1, SLC24A2, SLC25A17, PON2, TNFRSF1B, NPY, TRPC5, SLC8A1, PLA2G2A, ELANE, PCSK9, ALAD, CACNA1G, STING1, GALNT7, SERPINB2, F8, MGAT5B, RIMKLA, COMT, MPV17, GSTM3, CPQ, GALNT1, CANT1, A3GALT2, CTH, PPME1, LDLR, LTA, SMOC1, LCK, NAT1, NEK4, SP3, BMPR1A, FASN, ACE, INSR, EGFR, AOC1, ANXA3, PCOLCE, NOS1, TNFRSF1A, TLR3, PPM1G, SPP1, KCNH1, PPM1A, HSPG2, TRAP1, SMG6, ALK, ADAM9, C1QC, PPA1, IREB2, ITGA2, NUS1, POLRMT, SUPV3L1, STAT3, ITIH4, ACSM3, ADAM12, APOA2, GYPE, ETHE1, LIG1, GUCY1A2, CEL, BLOC1S1, TKT, CISH, SMG1, SLC39A13, TRPC4, GATA1, SLC25A20, FTO, INTS7, CCN2, MMP9, GRK6, SPTLC1, EGR1, TMSB4X, CASP9, PISD, TP53, HRH1, PIF1, ALG12, PPIB, POLA2, LGALS1, SLC39A4, SCP2, IMPA1, PDE4D, MT1G, HDC, CCL3, ITPR2, TNFRSF25, CTSG, ITGB5, MAPK1, NUDT8, SIK2, DHDH, APAF1, PPP1R12A, ILKAP, HGF, SELE, MGAT2, RCN1, PCNA, KRT19, POMT2, SLC35A2, TXNRD1, NFKB1, HAGH, HCAR2, AMY2A, GSTT1, ITGAM, PPARG, S100A9, GLRX, NRF1, AKAP12, SFTPB, ANXA1, PLAT, DNASE1, TLE3, CCL5, ADPRH, MTOR, RALGDS, EPO, PAPOLA, UGT2B7, CATSPER1, TOP1MT, MAP3K5, IL1RN, CEBPB, SULT1A1, B3GAT3, CBS, KCNJ5, IBSP, GNAI2, CSTA, INTS5, MDH2, G6PD, TREX2, JAK2, SLC30A6, LDHB, CASP1, TNFSF12, BCKDHA, SERGEF, ALG13, DICER1, MAPK14, LHCGR, PAK4, MFAP2, SLC24A3, PRUNE1, CAMK1, REXO2, VEGFA, FADD, TOLLIP, GALNT15, RNGTT, NOS3, SELL, FASLG, TERT, ALPP, FGG, IDH3A, MAOA, UBE2K, SLC1A3, DNER, GPT, AQP7, AGT, GUCA2B, ACVR2A, DCP2, AKR1B1, DGKQ, FGF23, PIAS4, GPX3, TRIM22, SLC34A1, GLS2, CYP2B6, HELLS, GRK1, RBM4B, CAV1, ABCB1, ITGB8, HELB, HMGB1, CDC25A, TLR2, SEC23IP, ANXA4, TRPM6, B4GALT6, CCND1, CCL23, SLC6A3, MB, NPR3, TAP2, SIRT3, NTS, EXTL2, DDIT3, LTF, TRADD, DUSP1, BMPR1B, SNCA, EIF5A, PRKN, POMC, TGFBR2, PPARD, UQCRFS1, RPLP1, CCL2, POLR1A, PPP1CB, C1QB, CYP1A2, GSTA4, ATP13A2, CRYAA, HRG, PLAU, FTL, STIM1, HRAS, MICU1, PLAUR, PDE3A, RAG2, F2, CGB5, PON3, P4HB, CD14, RPS6KA3, UGT1A4, SLFN14, PLCG1, HSPA1A, GMPPA, NOS2, VIP, ALG8, MIPEP, CHEK2, HMBS, SELENOS, ATG14, GIPR, PPP1R2, TXN2, TBXA2R, LCT, IL13, GUCY2D, SLC38A3, STATH, RAG1, CHKA, AHR, SLC39A9, ME2, NAGLU, FYN, SLC39A14, COG2, PRKCB, SOD1, TGM2, SETD2, GLUL, PRKCD, ADA, CYP2A6, CSMD1, ALPG, OTC, YY1, CCL21, RPS6, UGT1A1, GRP, NPR1, INPP5F, TXNIP, POFUT1, INTS11, NPEPL1, SLCO2B1, EDN3, UNG, ANXA5, PRKAA1, CAT, NEK11, TIMM23, OMP, PDP1, BACE1, SLC17A5, CDH2, PXDNL, TAGLN, HK2, EIF2S1, SOD2, PLA2G6, SLC31A1, VCAN, SLC25A40, GBGT1, FUS, TRAF3, DGLUCY, ATP7A, PIK3R1, NEDD4, TNF, CHPF, VRK1, SLC6A1, COX11, GCH1, PPP2CB, HP, TRPC3, MCOLN1, HEPH, KCNH2, INTS12, LEP, PADI4, BARX2, ACP4, OGG1, ATR, PTK2B, RAD51B, CTNND1, SLC7A4, ITGA9, ADCY10, ALKBH7, CGAS, CCL11, GUSB, ACSM4, DNA2, GRB2, CDC45, PC, ACSM1, ICAM3, RPS27A, SFN, HSF1, SYK, XBP1, PHYH, IL6, NPPB, CD55, FEN1, CHEK1, DMRT1, FAS, LARGE1, XDH, GNAI1, TUBA1B, ESR1, LPL, HIP1, NCAM1, SCO1, CS, ST8SIA4, SLC1A2, ALB, PRKD1, DRD4, CPT2, MAP2, SORT1, SLC11A1, SLC22A8, CDIPT, PPEF2, COL2A1, CD46, EXD2, SERPINF1, ITGA4, ITPR1, RAP1GAP, AIFM1, ACP5, IDH3G, GABBR1, AGMAT, DHX32, ROMO1, DBH, PDE4A, CXCL8, PITRM1, GKN1, SDHB, UVRAG, CUL2, DAXX, CDKN1A, PROM1, SLC5A1, CXCL12, SPN, CDK7, RELA, APOE, APOC2, B4GALT1, PRKG1, AKR1C1, SLC25A3, C5AR1, KYNU, ITGAL, PDIA2, PPM1L, TGFB3, LONP1, CAMK2G, MAP2K1, B3GALT2, CXorf38, STK24, B3GAT1, H1-2, INTS9, ACACA, A2M, PAH, KDR, HSPE1, ADCY2, LSS, TUBA1C, PPEF1, LALBA, IFNA1, CD44, COL3A1, CDKN3, IL2, CASP3, LRIG1, HMGCL, SELENBP1, POLL, PIK3C2B, SLC39A5, APEX1, ITIH2, CETP, ADPRM, VDR, GOLGB1, SRL, ACSM2B, UGGT2, MIF, CCNB1, KIF5B, FABP12, PGK1, POLR1D, GALNTL5, MADCAM1, GALNT18, S100A4, KIT, SELENOI, CYP2C9, SP1, CXCR2, WHR1, B3GALT1, CXCL2, SLC39A2, DRD2, SLC30A2, PXN, CD9, LARGE2, AOC3, LIF, HLA-DRB4, ABL2, ACVR1B, TH, PHB1, LIPC, PTGIR, CYSLTR2, PLCG2, H2BC12L, PIK3C3, B4GALT2, PPM1M, AKR1C3, GPR68, CSNK2B, NOX4, PARP1, MMP3, GYG2, RELB, HSPB1, CARD16, ATF6, PCK1, MAPK10, TSPO, PPM1B, SLC5A7, REST, SULT1B1, B3GALT6, RIMKLB, CALCR, RNASEL, SHC1, SLC39A1, DUT, FXN, SLC5A8, MGP, CEPT1, PVALB, KNG1, ECE1, APCS, ATP2C2, FOXM1, DDB2, TST, CSPG4, ACO1, CROT, CYP2E1, CES1, BCR, FTMT, CSRP3, ADIPOQ, IL4, IGF1, HSPD1, C1QA, EIF2AK3, TRPV1, MYOD1, GPX1, SLC30A8, MPPED2, TRAF2, CCL20, AGK, ERBB2, GAL3ST4, GAL, GSR, RGS19, STAR, RAD50, PPM1K, ITGB6, PRIM2, PEX5, SCGB1A1, CXCL6, FECH, METAP2, FOXO1, GAA, ADORA1, GHR, PPARA, C12orf57, IDNK, TFRC, KLLN, REL, ATP2C1, MAP3K7, KPNB1, MUTYH, MS4A1, PIK3R2, PGD, HMGCLL1, TGFBR1, HFE, GSTP1, NLRP3, PARN, PIK3CB, ITGA1, TFAM, SLC20A2, ERCC2, SERPINE1, ARG1, CCL8, FUT3, PHLPP1, IGF1R, NOX1, PIM1, PRDX3, TFAP2C, CD47, FREM3, LMO4, PGAM1, CARNS1, BIRC5, GP1BA, SRC, GCNT2, ADRB2, POMGNT1, GDPD1, CSNK2A2, SULT1A2, ELN, CXCL10, PEPD, NCS1, BTG2, CALU, LPA, NUDT11, IL2RA, PRODH, TESK2, OGT, GALNT13, ANPEP, AKR1A1, TEAD1, PRL, BDNF, MPP1, SLC31A2, MMP10, INTS2, MTPAP, APEH, PDE8A, NMNAT1, POLR1C, CRH, FTH1, ERN1, UMPS, PDE5A, PTGS1, HDAC8, NOTCH1, P2RX2, SIRT2, ATP13A1, HMOX1, CD40, NGF, MPO, CYP11A1, DHDDS, SELENOF, CLDN10, ADAM15, C9orf85, GLA, GLRX2, PPM1F, FLCN, CTNNA1, S100B, GUCY1A1, IL1A, TOP2B, NUDT19, GOLGA2, GLUD1, IL1R1, IDH1, RRM1, EIF4EBP1, GALNT11, F2R, CIB1, PDIA3, IAPP, CAPN10, CSGALNACT2, RIPK1, RPLP2, PPP1R1B, SULT1E1, ALAS1, GBX2, PRDX1, ITGB7, C3, DYNLRB2, TRH, EPHB3, APP, ILK, P2RY1, ARAF, DGAT2, RHOA, BCAR1, TFR2, GUCY1B1, MAPK8, PPP1CC, PRKACG, IDE, SLC20A1, CYP1A1, UGGT1, DDX3X, UGP2, RCVRN, CCL18, TRIM45, RAP1A, CSNK2A1, PITPNA, PIK3CA, GFAP, AKT3, HCAR1, CCL1, PTEN, CHRM3, CA9, CYP1B1, PID1, CSN2, GPX2, BMP1, GGT1, IL1B, NEU1, KAT5, B4GALT7, GALNT2, CYP3A4, CTSB, KHDRBS1, MGAT5, SLC22A11, ITIH1, CP, BCHE, NFKBIB, YES1, ACKR1, ST3GAL4, CD70, APBB1IP, POMT1, CXCL3, TRPC6, TPI1, M6PR, EXOC2, ABCD1, FBP1, B2M, DPAGT1, PHKA2, CACNA1C, PTP4A2, ACVR2B, HDDC3, SLC11A2, APOC3, PON1, DROSHA, INHA, MATN1, PPIA, RAN, NUDT4, UGT1A9, BIRC3, UCP3, QPRT, NUDT10, PPARGC1A, OCM2, CXCL1, GMPS, ITGB1, TGFB2, GYPA, GALNT5, RNASE3, GSS, TDP2, PPIG, VCAM1, H6PD, PMM2, MAP2K4, CD36, LCN2, KLHL26, SRR, ALG6, PTPN12, APRT, PPP6C, PRKCA, LIPE, SELP, SERPINB3, RNASEH2A, GALNT12, TP73, CLN6, NPPA, ENO1, HSD17B10, FOXO3, SLC35A3, RGN, ACVRL1, SYN3, B4GALT3, TDP1, SEPTIN7, ACP1, HLA-DRB1, NR2E3, MRE11, PGM1, APOA1, GCLM, GALNT8, RNASEH1, JUN, GSTA2, PNPT1, PPTC7, TRPC1, MMP2, MRGPRX1, WRN, NOTCH3, NUDT18, NFKB2, XIAP, HIF1A, CAPN1, ITGA7, CSF1, HNRNPA1, IL10, PENK, ACMSD, TNFRSF12A, HSPA8, LAMP2, PPP1CA, SLC25A39, LMNA, INTS8, UGT1A6, SYT1, KIF5A, TAB1, ST8SIA2, RTCB, PRIM1, FOXL2, BNIP3, SLC8A3, ALDH2, BMI1, TNFSF10, TGIF1, CCL4, NF1, NPM1, DUSP19, HCK, IDI1, NAMPT, DTYMK, ACSM2A, MPI, XPNPEP3, SIRT1, SLC40A1, TRPM3, MET, AQP4, TAT, GOLIM4, TGFB1, BCL2, ACVR1C, P2RX1, MED23, GABRG3, CACNA1H, ABCD2, XRCC3, DGKD, PDE9A, DNPEP, ITPA, ZNF160, GALNT6, SLIRP, ADCYAP1, PDGFRB, GSTM1, IDO1, RAP2A, LAP3, B4GALT4, ITGA2B, NMT1, UCHL1, PNP, S100A8, TXN, ACP6, MCMBP, XYLT2, GRK5, DYRK2, SCG5, FUT4, BCL2L1, MAF, CBR1, SLC16A3, WARS1, UGT1A3, OPTN, PLG, ICAM1, CA3, CNDP1, SERPINA3, MPV17L, CLEC4A, NQO1, LYRM4, SFTPD, LAMP1, DRD3, OAS1, RPA2, PPP4C, HPRT1, MT1E, ACSM6, TUBA4A, NRAS, FH, CCN1, MPPE1, HNMT, AS3MT, NUDT7, INTS6, ACACB, MBP, SLC4A1, TF, ATM, NUDT12, PRKDC, ENDOG, TYR, FNTB, GALNT3, ANGPTL4, MMAB, MPP2, PTK2, TTBK1, QDPR, FNTA, BLVRB, OGDH, TPH2, GATM, CALM1, TIAL1, SLC22A2, MID1, CSGALNACT1, NUDT16, AKT2, PIK3R4, DFFB, PTPN3, CFTR, CAST, NFE2L2, CXCR4, PRNP, NUDT9, PPP5C, STK11, RBKS, UCP1, DIABLO, POU5F1, CGA, ITGAV, ALPI, VHL, IL1RAPL2, EEF1A1, BMP6, FUBP1, DHPS, TMEM165, SLC1A4, SUOX, CD38, MAPK9, ACSM5, PRDX4, NNMT, POR, YWHAZ, C1D, BECN1, CFL1, IGFBP7, PIK3C2A, NUDT15, UGT2B4, TNFAIP6, SOD3, PHLPP2, CD69, INTS4, POLH, ABO, GDF15, PRIMPOL, IDH2

Column: DataSheet3.csv--Unnamed_1
Genes (116): SLC20A1, LYN, VRK1, IGFBP7, JUN, DNA2, GMPS, UMPS, GLA, SDHB, GPX3, ENO1, ACKR1, CCL11, IGF1, TFRC, TRPC1, MAP1B, KCNJ2, GALNTL6, TGFBR2, UGT1A1, FEN1, VEGFA, TUBA1B, EDN3, PRDX4, ME3, TAGLN, CDK1, MET, CA2, HGF, AKR1B1, PTEN, SLC16A1, CDKN3, CXADR, SERPINF1, POLA2, CAV1, IDH2, MMP10, CHEK1, LIG1, SULT1B1, NEDD4L, GSTM3, REL, GSN, ACACB, PDGFRB, TNFSF10, RRM1, KEAP1, INTS7, AGTR1, GUCY1A2, SPP1, CCNB1, FOS, CDK2, KDR, NQO1, ITGB6, TOP2A, GABBR1, CCL18, CALR, HDC, DUSP1, ACVRL1, TRAF3, CDC45, SLC1A2, ITGA7, PRIM1, PGK1, ABCA1, HPRT1, PCOLCE, CHEK2, IRS1, CCNA2, PRKDC, RNASEH2A, MGP, PLCB4, SELP, MMP1, RGN, UNG, RPA2, EGR1, AKT3, CCL21, CCL8, TGFB3, FOXM1, PCNA, PPARG, GCH1, BIRC5, GCLM, PRIM2, PARP1, POLA1, CDC25A, SCD, HELLS, S100A4, PID1, GSTA4, CXCL12, MMP2, CPQ
